Paper: PMC13813110
Source: Rummagene, which extracts columns of genes from supplementary tables. Genes are given as human symbols even where the study used another organism, and not in the table's order.

Column: UEG2-14-e70332-s001.xlsx-Suppl_Table_6-Unnamed_2
Genes (25): PDCD1 IL17A HLA-G TGFB1 NOTCH4 CD274 IL15 IL1A CXCR1 HLA-B IL12B HLA-DPA1 IL1B MICA CTLA4 IL2 IL10 TOX TNF SH2B3 IL6 IL27 CXCR2 IL17F IL33
